Paper: PMC8857085
Gene lists read by software from the paper's tables and supplementary files (Rummagene). Names were converted to human gene symbols, whatever the organism studied; row order is not kept.

Column: 415_2021_Article_10697.nxml--GENE
Caption: had ataxia and three a hyperkinetic movement disorder (one tremor and two dystonia) (Table **2**)  Genotype with associated predominant phenotype at baselinePOLG1MT-TKMultiple mtDNA deletionsMT-TL1Single mtDNA deletionTWNKOPA1MT-TS1AARS2DARS2MT-ATP6MT-CO1MT-ND4MT-TFPMPCAUnknown
Genes (9): AARS2, DARS2, MT-ATP6, MT-CO1, MT-ND4, OPA1, PMPCA, POLG, TWNK
